Paper: PMC11818018
Gene lists read by software from the paper's tables and supplementary files (Rummagene). Names were converted to human gene symbols, whatever the organism studied; row order is not kept.

Column: sciadv.adp5958.nxml-Table_1-Protease
Genes (7): ADAM17 MMP14 MMP2 MMP26 KLK1 ADAM10 KLK15

Column: sciadv.adp5958_sm.pdf-0-protease_gene
Genes (45): ACOT4 ABHD16A ACOT6 AADAC ABHD8 ABHD13 ABHD5 ADAMTS1 ADAM23 ACY1 ADAM28 ADAM9 ADAM22 ACE ADAM11 ACOT2 ADAM20 ADAM8 ADAM33 ADAM15 ADAM7 ACE2 ABHD2 ADAM2 ABHD10 ABHD11 ADAM17 ACR ABHD12 ADAM32 ADAM30 ADAM10 ADAMDEC1 ADAM19 ADAM29 ABHD14B ADAM21 ABHD12B ADAM18 ABHD14A ABHD4 ADAM12 ABHD6 ABHD16B ACHE

Column: sciadv.adp5958_sm.pdf-0-protease_gene_1
Genes (46): ADAMTS4 AFG3L2 ADGRG7 ADGB ADAMTS2 ADAMTS13 AGBL3 ADAMTS17 ADGRL2 AFMID ADAMTS5 AGBL4 ADAMTS3 ADAMTS7 ADAMTS12 ASAH1 AMZ2 AGTPBP1 AGA ADAMTS20 ADGRG1 ADGRA3 ASNS ADAMTS15 ADAMTS9 APEH ADAMTS6 ADGRB2 ASPRV1 ASRGL1 ASTL ADAMTS19 AMDHD1 ADGRG2 ADAMTS14 AGBL2 ADAMTS18 ADAMTS10 ALG13 AEBP1 ADGRB1 AMZ1 ANPEP ADGRF4 ADAMTS16 ADAMTS8

Column: sciadv.adp5958_sm.pdf-0-protease_gene_2
Genes (31): BACE2 BCHE ATG4D BRCC3 ATXN3 BACE1 CAPN5 CAPN6 CAPN2 CAPN13 CAPN3 BPHL CAPN11 ATG4B CAPN12 CAPN14 BMP1 C2 C1S CAPN1 ATG4A C1RL CAD AZU1 BAP1 BAAT CAPN10 ATXN3L BLMH ATG4C C1R

Column: sciadv.adp5958_sm.pdf-1-protease_gene
Genes (48): CASP5 CNDP1 CAPN7 CLPP COPS6 CASP2 CFLAR CPB2 CASP3 CASP12 CELA2A COPS5 CPA3 CMA1 CELA3B CASP10 CEL CFI CPB1 CAPN8 CASP9 CELA2B CELA3A CES2 CLCA1 CFB CPD CASP8 CORIN CFD CES3 CARD8 CPA4 CPA2 CELSR2 CAPN9 CPA5 CASP1 CASP4 CASP6 CASP14 CNDP2 CES1 CASP7 CELA1 CES5A CPA1 CPA6

Column: sciadv.adp5958_sm.pdf-1-protease_gene_1
Genes (49): CTRL CTSV DPP8 CPD CPXM1 DNPEP CRMP1 CYLD DPYSL3 DPP4 CTPS1 DPYSL4 CPZ CTSG DPP10 CTSK CPVL CTRC DHH CPN1 CTSS DPP6 DPEP1 DPEP3 CTSD CPM CPE CTSO CPS1 CTSB CTRB1 CTSH CTSC DDI1 DPYS DDI2 DPYSL2 CPO CTSE CTSZ CTSW CPXM2 DPP3 CTSA DAG1 CTSF DPP7 DPEP2 DPP9

Column: sciadv.adp5958_sm.pdf-1-protease_gene_2
Genes (48): GGT5 ERAP2 FOLH1 ESPL1 ERMP1 HABP2 F10 F2 GGT1 ECEL1 GZMB EIF3F F11 EPHX3 HP EIF3H EPHX2 FAP F9 GZMH ECE2 GFPT2 F13A1 F12 ESD HGF LOC102724197 GGT6 GZMM GGTLC2 F7 GGT7 HGFAC GZMA EPHX4 EPHX1 HM13 DPYSL5 GZMK FURIN ERAP1 GDA ECE1 GGH ENPEP GMPS GFPT1 ELANE

Column: sciadv.adp5958_sm.pdf-2-protease_gene
Genes (46): LMLN KLK15 KLK2 KLK12 HTRA2 KLK13 IMMP1L HPN KLK3 LACTB KLK10 KLK5 KEL HTRA3 LONP2 LIPA LGMN JOSD1 KLK7 LYPLA2 IMMP2L KLK14 KLK1 KLK8 LIPJ LIPF MALT1 JOSD2 HPR HTRA1 LNPEP HTRA4 IDE KLK6 LTA4H KY KLK9 KLK11 KLK4 LIPE LTF LAP3 IHH LONP1 LPA KLKB1

Column: sciadv.adp5958_sm.pdf-2-protease_gene_1
Genes (48): NAALAD2 METAP1 MIPEP MMP9 MPP4 MBTPS2 MMP16 MMP11 MEST MMP27 MMP19 MME MMP23B MUC1 MMP1 MMP8 MMP26 MMP13 NAPSA MMP15 NAAA NAALADL1 MMP20 MASP2 NCLN MMP12 NCEH1 NAALADL2 MMP21 MMP17 MBTPS1 MGLL MINDY2 MASP1 MINDY1 MST1 MMP24 MMP7 MMP3 MMP14 METAP2 MMP10 MEP1A MMEL1 MEP1B MMP2 MMP25 MYSM1

Column: sciadv.adp5958_sm.pdf-2-protease_gene_2
Genes (46): PA2G4 OTUB2 PAN2 PAPPA2 PCSK7 PCSK6 PCSK2 OTUD5 NPEPL1 PAMR1 PFAS PCSK4 OMA1 NLN OTUD6B PCSK1 PEPD NLGN3 NDRG3 NPEPPS OTUD7B NLGN4Y PARL NDRG2 NLRP1 NRDC PARK7 OTUD7A OTUB1 NLGN2 NLGN4X PAPPA PCSK5 NUP98 NDRG4 NLGN1 OTUD1 PGA4 NRIP3 NRIP2 NDRG1 OTUD3 PGA3 PCSK9 OVCH1 OVCH2

Column: sciadv.adp5958_sm.pdf-3-protease_gene
Genes (46): PIGK PGC PPAT PRSS57 PRSS27 PKD1L2 PRSS16 PLBD2 PRSS12 PGPEP1L PRSS53 PKD1L3 PRSS8 PMPCB PIDD1 PM20D2 PRSS2 PRSS41 PRSS22 PHEX PGPEP1 PLAU PM20D1 PRSS1 PRSS33 PROC PRSS55 PKD1 PROZ PRSS23 PRCP PRSS21 PSEN1 PITRM1 PLG PPME1 PRSS36 PLAT PREP PREPL PRSS56 PGA5 PMPCA PRSS35 PRSS3 PRTN3

Column: sciadv.adp5958_sm.pdf-3-protease_gene_1
Genes (49): SENP2 PSMD7 SCRN1 SEC11A SCRN2 PSMA2 PSMB10 SENP5 PSMB7 PSMD14 PSMB5 PSMA5 RHBDD1 RCE1 PSMB6 PSMA3 SCPEP1 QPCT RHBDL1 PSMA6 RHBDL2 SPPL2A PSMB11 PSMB9 PSMA4 SCRN3 SENP7 PSMB1 SENP3 RHBDF1 SEC11C RHBDD2 PSMA7 PSMA8 SPG7 SENP6 PSEN2 RHBDF2 PSMB8 REN SENP1 SHH PSMB4 PSMB2 RNPEPL1 SENP8 RHBDD3 PSMA1 QPCTL

Column: sciadv.adp5958_sm.pdf-3-protease_gene_2
Genes (48): TMPRSS11E TMPRSS4 TMPRSS11B TGM6 TPSAB1 STAMBP TMPRSS2 SPRTN TMPRSS5 TPP1 SUPT16H TGM4 TMPRSS7 TFR2 SPPL2B TINAGL1 TNFAIP3 SPPL2C TAF2 STAMBPL1 TMPRSS11A TPP2 TPSD1 TGM3 TMPRSS6 TG THOP1 TMPRSS11F TMPRSS15 TMPRSS11D TEX30 ST14 TMPRSS13 TMPRSS12 TLL1 TCAF1 TGM1 TMPRSS3 TGM2 TPSB2 TMPRSS9 TASP1 TLL2 TPSG1 TF TFRC TINAG TCAF2

Column: sciadv.adp5958_sm.pdf-4-protease_gene
Genes (46): USP17L8 TRABD2B USP17L4 USP17L13 USP10 USP17L23 USP17L2 USP17L15 USP17L22 UCHL3 USP11 USP17L21 USP17L20 USP17L10 UCHL5 UQCRC1 USP24 TRABD2A USP22 USP14 USP15 USP25 USP17L5 USP19 USP17L18 USP17L12 USP21 UFSP1 USP27X UCHL1 USP17L19 USP17L1 USP17L17 USP16 UQCRC2 USP2 USP18 USP1 USP13 USP28 UFSP2 USP26 TYSND1 USP20 USP12 USP17L7

Column: sciadv.adp5958_sm.pdf-4-protease_gene_1
Genes (42): USP9Y USP5 USP40 USP53 USPL1 XPNPEP1 USP36 USP46 ZRANB1 ZUP1 USP47 USP38 USP32 USP37 USP45 USP4 YOD1 USP30 USP35 XPNPEP2 ZMPSTE24 USP48 USP29 USP44 USP31 USP6 VCPIP1 USP34 USP51 USP9X YME1L1 USP43 USP50 USP54 USP7 USP3 USP33 USP49 XPNPEP3 USP8 USP39 USP42
